Paper: PMC6140714
Gene lists read by software from the paper's tables and supplementary files (Rummagene). Names were converted to human gene symbols, whatever the organism studied; row order is not kept.

Column: elife-38111-supp2.xlsx-Protein_IDs-Gene_name
Caption: AURKA, DNM1L and MFF in the AURKA interactome was also detected by nanoLC-ESI MS/MS (**Supplementary file 2**)  Identification of the AURKA interactome at interphase.We report on different pages: the protein UNIPROT IDs, the common biological contaminants obtained after the CRAPome analysis, the proteins with a known mitochondrial localization found among the AURKA interactome; the Gene Ontology (GO) cellular components and biological processes for the AURKA-interacting proteins and the known AURKA interactors found in this analysis
Genes (2281): PHF8, P4HB, GNG12, NUP188, GPATCH2L, SSB, RIOK3, C2CD4C, HNRNPA1, AMOT, ALDH4A1, SNRPF, SPCS2, ACOT13, PMPCA, NCOA1, LMNB1, SLC3A2, PRKDC, PEX14, ISOC2, COPB1, ALX4, BAZ1B, PGS1, CALM1, MAN2A1, CLASP1, RAB5B, SF3A3, APOA1, CXADR, NSUN2, CEPT1, PIAS3, MT-ND1, ERP29, DNAJC13, HSP90B1, NAP1L1, RFX5, GIT2, TAF2, COX15, TNPO1, ATP11C, SRP72, GUF1, RAB29, PRKAR2B, PPIL4, COL1A1, GATAD2B, NDUFB10, PSMC4, NTPCR, NAT14, PKP4, C1QBP, TRAFD1, GPD2, RMC1, ERLIN2, HRNR, FTSJ3, SRRM2, FGB, DNAJB6, PHB1, PTAR1, SEC23B, FKBP8, TUBB4B, DIMT1, TEFM, NELFA, MAP2K4, POLG, PRKAG1, KCTD12, ATP5F1B, GPATCH4, TRIP4, TMED4, AK2, NME6, RING1, BANF1, ICMT, LPP, SLC35F6, AKAP1, COA1, HAUS5, RAB6B, KHSRP, NBAS, EXD2, IBA57, MT-CYB, MACF1, GALNT7, ENPP1, H2AZ1, ANAPC7, MTMR2, MED26, DDX55, PA2G4, KPNA6, IQGAP2, PTPN1, DNAJC21, GORASP2, NONO, EIF4A2, H2BC14, PDK3, TOR1A, COPZ1, NOLC1, HNRNPAB, PREPL, INTS7, STX12, RAVER2, EEF1A1, LRP1, RNF14, PDLIM7, ZC3HAV1, LDHB, HSPA13, CAP2, EIF4A1, SASS6, DVL2, GALK1, NCAPG2, CORO1C, CCDC61, CCT3, MTFP1, DAGLB, DYNC1LI1, SLC16A10, MCM4, LMF2, AFAP1, WWP1, GPC3, PYCR3, ESYT1, USF3, POLD1, PHGDH, SERPINH1, YBX3, PTGFRN, CTNNBL1, PYCR1, AURKA, RBBP5, GALNT12, PPP1CA, HSD17B8, EIF3A, PRDX6, RAB18, TMED3, MT-ND5, TBC1D10A, ACOT2, UBE2M, OSBPL8, DDOST, DSC1, RIOK2, NOP9, COQ8A, HMGN4, CSNK2A1, NIPSNAP1, SLC1A5, RAB2A, HDLBP, STXBP3, POLR3D, TRIM23, CARM1, VPS35L, ZFP36L2, VIM, RAB5A, COX5A, EIF4G2, MMUT, OSBPL11, ZC3HC1, KATNA1, ARL6IP5, MGST2, AK4, TFDP1, RFC4, TSFM, DCAKD, NDUFA9, NDC1, SKA3, SQSTM1, MGAT2, NUP107, PON2, FKBP4, ECHDC3, COL2A1, RSAD1, NACC1, ACTB, CDC7, LYN, EIF2B5, GCLC, DAD1, PHF23, FBXL18, GNL2, PC, SCFD1, STX5, NIF3L1, DSG2, MCMBP, MICU1, ATP6AP1, EIF5B, SLC25A3, FBL, PALS1, PGRMC1, KIF11, NEFM, RSL1D1, TRIOBP, FLII, MPRIP, IGF2R, NUP210, SOAT1, PRDX4, UBXN6, GPR180, TMPO, MECR, REPIN1, KIAA2013, SNRPB, CTTN, CDC16, SLC25A4, RAB21, RILPL1, PLP2, CLN6, GTF2F1, LIG3, APPL2, PAK1, PARP1, SMC2, H4C1, ARMCX5, HSPH1, ARL1, PPOX, GPSM1, DDX47, CDC20, PFKL, DDX39A, KIAA0319L, CAPN2, PPIL2, XXYLT1, SPTBN1, HNRNPD, ABAT, ZNF622, GNA11, GCDH, ARL2, CAP1, IGFBP7, MTX1, GLS, AAMP, PRKCI, HSPA6, TRIP6, PCMT1, SUCLG2, TRMU, DCTN2, UMPS, STAU1, NFATC2IP, CAND1, RAP2A, GFM1, SARS2, RBBP4, DNAJC11, ITGA5, NDUFAB1, AGPAT1, FAM120A, MTHFD2, MT-CO2, SAMHD1, PPP2R1A, NDUFV2, PIP4K2A, NEK7, GNL3L, GK, CLINT1, ERGIC1, PLOD3, VPS4B, NDUFS2, LARP7, HPS6, RXRB, HSP90AB1, PPP1R9B, PRIM2, NXN, RBM14, ASMTL, SEC61B, ETF1, PUS1, RRN3, SPCS1, PSMD14, TRABD, SPTAN1, LSM7, BCKDHB, COG8, NSF, PRKD1, TSG101, EPHX1, HSPA8, CCT6A, TMEM70, PRORP, EIF3D, EEA1, UBAP2L, PALM, SYAP1, ECH1, TOX4, RARS2, CEP57, FIGNL1, PLS1, HUWE1, CDK16, HSD17B4, PKN2, PRPF31, PDLIM5, RDH11, ABCB10, CUL3, ATPAF1, PAK4, KPRP, MLEC, ECD, PDCD6, CPT2, PDSS2, TRIM3, ULK3, JUP, LSS, TMTC3, PDIA5, NUBP2, LNPEP, PCBP2, POMGNT2, YWHAE, NARS1, BCAP31, NEFL, DIS3, MPV17, FUBP3, CTU2, TMEM33, YJU2B, KIF23, HPF1, DYNLL2, FKBP3, ARFGAP1, BTN2A1, CCZ1B, HNRNPH1, CCDC102A, DAPK3, ANXA6, UBXN7, TM9SF2, MTHFD1, MEF2C, ANO10, YIPF6, METTL16, TMX3, TOMM7, IGF2BP1, USE1, EIF2AK2, GDI2, CYFIP1, LARS1, FLOT2, VARS2, NDUFAF3, ANXA11, OSGEP, POLG2, THUMPD1, KAZN, TACO1, IDH2, IGF2BP3, CDS2, UBA2, TUBA4A, CNOT2, AGK, MPDU1, SLC35E1, PDIA4, HACD3, CCDC93, CSNK1A1, MPP7, AKAP10, AP2S1, VRK3, GSTK1, UEVLD, PDPR, ALG5, CDIPT, SEC63, STUB1, PTPN11, DENND6A, GPX1, HNRNPA3, UBE2N, H2AC18, TDRKH, NOC3L, KLC4, SEL1L, FAM53C, NIPSNAP3A, NCAPD3, REXO4, DHX9, ERMP1, NARS2, NOP56, POLR3E, TFCP2, GNPAT, APC, ASNSD1, GOSR1, FXR2, TUBB2A, DARS1, COL5A2, EEF1A2, LAS1L, TCF7L1, MYDGF, ATG13, XIAP, MOGS, AP3M1, CDC23, ACAD11, BIRC2, RBM39, SENP5, GPC4, SBNO1, MSH3, FOXG1, GSTCD, TUBB8, PROSER2, SEPTIN11, H1-4, FAM162A, NDC80, DNAJC5, DYNC1LI2, TFAM, ATAD3B, SYNJ2BP-COX16, ABHD10, NCEH1, MYO1C, RFC5, FBXW8, SH3BP1, ITM2B, FKRP, SP9, GGA2, MEN1, CARS2, CCDC138, RAN, MTPAP, SMC4, DHCR24, MCM3, MGAT1, FH, SLC25A22, MARS2, AHSG, COPG2, GFPT2, WDR6, BLMH, IRF2BP2, IFRD1, BCL2L13, LYRM7, MMAA, LRPPRC, EXOSC9, CNOT11, PAPSS1, SMC1A, PRRC2C, CSTF3, QPCTL, ARG2, ETFDH, ZKSCAN1, NOP53, STK25, DDX19A, GLT8D1, SLC25A21, COLGALT1, FKBP10, SH3GL1, BRD4, PAIP1, VRK1, SKIC3, YWHAH, SLC25A12, TRMT11, RAD23A, ABRAXAS2, PSMD5, ATAT1, XRCC1, TRIP13, RAB10, HEXIM1, PDS5A, EPRS1, GPS1, SREK1IP1, CDC42, MSH6, MLYCD, HMGB1, BAG2, NCAPH, HIBADH, FUBP1, SFPQ, RANBP3, EPN2, NDUFAF6, ESYT2, HSBP1, ME2, GEMIN5, TBC1D15, SEC13, ATL3, SND1, SLC25A24, MTCH2, RAB9A, PDE12, TRIM65, ACBD3, SEPTIN8, PIK3C2A, HLX, ZNF768, ACTN4, GCLM, CCDC191, NDUFA3, FBXO11, NDUFS8, TEX2, HS1BP3, SF3B1, ZC3H18, ABHD11, TRMT2A, ACTR2, MSI2, TRIM4, PUM1, KRAS, NOVA1, CLPX, HAGH, HSPA1B, SRPK1, RAB2B, ITGAV, TPI1, MUC16, LEMD3, ESRRA, FEN1, LPCAT1, NAF1, PPM1F, LMAN1, RAB3A, SH2D4A, UQCRFS1, SYN3, NOP58, UGGT1, YBX1, GTPBP10, GSK3A, LAMTOR1, SRP54, GALNT6, ATP5F1D, SP2, JAGN1, CD81, SNRPD3, ITPR2, HTRA2, IDH3A, FKBP2, ALG10, FNBP1L, LRRC40, LRRC45, BCS1L, GPATCH2, SLC27A4, BCKDHA, SLC35B2, MYBBP1A, UQCRQ, SPTLC2, HAT1, TRAF6, SACM1L, NUDT12, SLMAP, SNX2, CIRBP, PRKG1, HSPG2, CHCHD4, RPS6KA3, GPHRA, NUCLEOLIN, YTHDF1, SCAMP2, EMD, PRAF2, DDX20, POR, HSPB1, DCP1B, GOLT1B, HNRNPL, PRKD3, AP2B1, CAT, ETFA, MRPL58, MTX3, AGPS, DLD, SCD5, FLAD1, AGTRAP, MCCC1, ATP13A1, SPECC1, TIMM13, CLPTM1, MTDH, PDXDC1, MTREX, LAP3, EDC4, HSD17B12, DPYSL2, UPF1, PTRH2, DNAAF5, POLD3, CPOX, RAP1A, TRAF7, PEX3, MID1, CDSN, SLC7A5, CDH2, PDPK1, CUL4B, BTF3L4, NUMA1, TCAIM, SLAIN2, GNAI3, PIAS1, COX6A1, EHD1, HINT2, IDH3B, MED17, SNX17, GPAA1, ERP44, MPDZ, NRAS, PAK2, STAM2, TMED2, SLC25A1, HSPA9, SEPTIN10, SHC1, ACOX1, MCM6, HNRNPA0, CHPF2, EIF3L, DDX41, SDHB, TIMM8A, GLCE, SLC25A11, ALCAM, PRPS1, ITPRID2, TUBA1B, RUFY2, RAP2B, PIGK, CNNM3, ARHGAP1, CYFIP2, LMNA, EXOC1, SEC11A, KEAP1, GAPVD1, MEX3A, ITGB1, PGAM5, EEF1E1, TBCE, LMAN2, ERGIC3, UQCR10, LRRC1, STT3A, TMED5, RHOG, DDX28, ATP6V0D1, TMED1, KIF5B, HLA-A, EIF2S2, NUP155, IQCB1, LIMA1, ERLIN1, FASTKD4, DPM3, ATXN10, TM9SF3, PDHX, RAD50, PSMC3, UBQLN1, ILF3, NCAPG, RIOX1, EZR, RHOA, PSMD2, STT3B, PES1, GTF3C5, MTA2, ZYX, RAB7A, EIF2B3, CYB5A, CEP43, AP3D1, DST, NUP85, AUH, ASCC1, CNNM4, DYNC1I2, SRSF2, ALDH6A1, TMEM41B, DDX21, POLDIP2, GATA6, GART, SETD3, NUP58, TBL3, SPTLC1, CRAT, APOA2, EPS15L1, PURA, MAN1B1, CCT7, EIF2S1, MT-CO1, ATP6V1A, SNRPE, DHODH, TNRC18, CCNK, RAF1, DIABLO, LARS2, DHRS7, TMEM161A, AK3, ELAVL1, CCDC47, TOR1AIP2, CS, MT-ATP6, XPO5, ANK3, LZTS3, ARMC8, ITPR1, HSF1, ELOC, RDH13, SMAP1, PHAX, GALNT1, IRAK1, RHOT1, PPP2R5B, ATP5PO, PPM1G, HIBCH, MOV10, ILK, RAB23, PSMD12, CLPP, ATP5PD, CALD1, TMEM43, SSRP1, NOC2L, UGDH, SNX30, ATP5MK, DHCR7, LIN7A, JAK1, P3H1, COQ8B, KPNA2, HNRNPH3, RMDN1, CCT5, NLN, IRF2BP1, ACO2, EPPK1, CABLES1, MKKS, SUCLA2, SLIT2, ACLY, METTL15, VMP1, RIPK1, PTP4A1, TENT2, RAB8A, VRK2, PABPC1, EIF3G, COMT, TIMM10, VDAC3, CDC123, TBC1D17, VKORC1L1, ARRDC1, NDUFB5, NUCB1, TPST2, HACD2, AASS, SMPDL3B, AIMP2, RAD23B, MTNAP1, NDUFS7, USP39, MCM2, IFT57, ACTR1A, THAP5, HNRNPA2B1, ACBD5, PTGES2, SSR3, TOM1L1, KLC2, TUFM, SRPK2, NDUFC2, ANO6, QSOX1, RPA1, STK26, EFR3A, H1-2, NME3, EEFSEC, SUB1, CDK5, DHTKD1, CD47, COX6C, AHNAK, MRPL57, TOMM5, RAB11FIP2, XPNPEP3, GRPEL2, ARL15, GAPDH, ECPAS, TIMMDC1, ALDH5A1, STIP1, FLG2, UBE2S, NDUFS5, QSOX2, PDCD4, API5, PSMD11, GLDC, TBC1D24, ADD3, SNX6, PRXL2A, RAB11B, ACAA2, COPB2, NUP50, H2AX, IKBIP, ANAPC5, AP2M1, CCNA2, TIMM23, LRRC47, TMEM126B, IQGAP1, CIAO2B, RAB14, ALDH2, DDX52, TIMM17B, SAMM50, PTPN9, ZBED1, SLC38A2, NDUFB6, SEPTIN6, GSDME, NDUFAF7, HSPA5, AZGP1, DDX49, CCDC51, SMIM13, CCNB1, MTG2, NDUFB3, ENO1, IGSF3, IMPDH2, NDUFA6, RAB1B, HCCS, SLC39A7, FASN, TARS2, NOB1, DNAH17, DDX5, CEP170, MPP1, HNRNPH2, SRP14, ATF2, EHD4, EIF2A, CHEK1, VPS4A, KHNYN, DCDC2, LMNB2, SNW1, NDUFB9, HBS1L, RNH1, PRIM1, SMN1, AAAS, SLC25A26, FABP5, UQCRH, EIPR1, TMEM245, UBE2V1, RCOR1, PRCC, PTPMT1, STX18, PDIA3, FSCN1, ARF6, HNRNPM, METTL13, SRP9, SEC61A1, UQCC1, ALDH1B1, LPCAT2, RRBP1, SLC16A1, ECI2, MUC19, DBT, EIF3F, MDH2, YIPF5, SELENOI, VTN, H1-10, RAB35, CCDC22, PSMC1, TP53, GDPD1, DPH2, SFXN4, YARS1, MYO1B, VARS1, GRB10, NEK9, NOA1, ATP2A2, SEC62, ALYREF, SLAIN1, TSPAN15, VPS33A, PGM3, COQ5, STIM1, RCN2, ACOT8, TMEM263, CHUK, CASP14, PRKCD, PDCD6IP, HAUS3, EMC3, CHTOP, RUVBL1, PACSIN3, MTMR6, PSMD7, SERPINA5, CKAP4, RANGAP1, TRMT10C, PREB, USP7, CNOT1, RP9, EPB41L2, QRSL1, RACGAP1, ZNF8, HNRNPR, L2HGDH, GALNT2, SNX1, N4BP1, BRAT1, SLC25A6, GABPA, BRAP, ERO1A, FBXL19, POLRMT, HNRNPU, MYL12B, MAPK9, LRWD1, DCTN1, ACAT1, LTV1, PRDX5, FUS, TTK, POLE3, RRAGC, OXNAD1, NOL9, CFL1, SRSF3, ELMOD2, DDB1, PRPH, CHCHD3, HOXA10, CTNNB1, CLCN5, UQCRB, ARID3A, IDH3G, CCDC85C, IFT74, CYC1, DNAJC10, EIF3I, UAP1, YWHAQ, CERS2, COPA, CYB5R1, EYA3, HSPA1L, RNPEP, LUC7L3, NRBP1, S100A8, EEF1G, HK1, ATP5MG, TMEM164, KIF14, NDUFB4, SF3A2, ACTN1, TXNDC5, TMF1, AURKB, ABCD3, DPM1, NXF1, SAMD1, PCBP1, TMEM167A, TIMM44, PSMC2, TELO2, MARCKS, RBM17, LARP4B, WASL, AP3S1, PSMC6, NDUFA8, SLC25A5, MCM5, NCOA5, SF3B6, HLA-B, NDUFB2, GNAQ, FYTTD1, CDK5RAP3, PPM1L, GRN, LLGL1, CPVL, UTP18, FOXP1, ATL2, KTN1, TRIM32, RALGPS2, PLK1, RACK1, EIF5, HMGN2, KRR1, NUFIP2, RHEB, RASSF8, U2AF2, PPP2R5A, PGD, STXBP2, KPNB1, NDUFB7, DYNC1H1, CDKN2AIP, BYSL, MIEF1, ATG14, F13A1, SERBP1, HSDL1, B2M, PIGU, ARPC3, PYCR2, NPEPPS, B4GALT1, ABCF3, HK2, POLR3A, LSM14B, ARIH2, CORO1B, GANAB, EMC10, ARID3B, TRIM11, TCP1, FAM117B, PARK7, HADHA, FAR1, GTPBP4, MTRF1L, DDI2, CRNKL1, SPEG, EXOC3, ATIC, DGAT1, RTN3, NOMO3, SHB, KIF22, CYB5R3, POLR3C, NDUFS3, CTPS1, PCYOX1L, EARS2, PAWR, ERAL1, NOMO1, CGN, DHX40, SDHC, HSPA12A, HBA1, NCAM1, ANXA2, KATNB1, ABCF1, USO1, SCO2, ACSL3, PPM1J, ABI1, WDR13, HNRNPF, NUP93, RRAS2, SMC3, UBE3C, HBB, ZCCHC12, UBA3, PGM1, YARS2, CRLF3, ATP5IF1, TXLNA, NUF2, YTHDF3, BCKDK, RIF1, NEDD1, CAND2, DDX3X, MAGED2, LACTB, HSD17B11, PARP12, RAB1A, GLRX5, SRPRA, PGM2L1, SNX4, BCAS2, DNAJC1, PRKAG2, NAPA, GOT2, MAML2, TAF15, TRMT1, MYO19, PDHA1, OAT, ANKRD13A, ALDH18A1, TUBB3, CWF19L1, ALDH1L2, NKAP, NKIRAS2, FARS2, ALDH3A2, SCO1, SRSF9, EPB41, CEP55, YWHAZ, NGLY1, CTNNA1, CTSD, XRN2, GPAT4, RUFY1, CORO1A, PSMA4, GNB1, DCP1A, TCF25, RER1, ATP5MF-PTCD1, PPA2, ALG6, ADAM10, SMAD5, GTPBP6, PUF60, ACSL4, MICOS13, PARD3, CSTF2, CCDC126, TJP1, CDK1, LEMD2, PELO, CRYZ, LIMD1, STAM, RFC1, MTRR, UFL1, TPM4, ORC2, VAC14, CALU, AK6, SLC12A2, IGSF8, THUMPD3, PVR, DHX15, PLD3, HACL2, PMPCB, SBSN, DDX46, DNAJA2, DPP3, PIGT, TUBA1A, MRTO4, POLD2, ETHE1, TOMM6, MIPEP, TTF2, HMGCS1, CDC50A, RHOT2, TARDBP, SPG7, MYO6, RPN1, SMARCA5, RALB, CENPF, DDX10, SNAP23, MMAB, IPO9, NDUFB11, GOLIM4, TUBGCP2, EPM2AIP1, LCP1, CBX2, MIA3, UBXN4, TXLNG, NPM1, GRSF1, CCAR2, FXR1, SHKBP1, RANBP2, NUCB2, SLC38A3, EBF1, MAPRE2, ERICH1, VPS13A, REEP5, EIF4A3, ASPSCR1, STK39, CYB5B, AKAP8L, CCT2, GNL1, COG7, NDUFB8, UQCRC1, DDX6, SLC6A15, DYM, PI4KA, SNRNP200, CTNNAL1, IRF3, CAPN1, SMU1, RTKN, WDR26, AP3B1, VANGL1, PRKCSH, SPTBN2, PIAS4, RABEP2, FAF2, MFN2, GTPBP1, COX20, FOXC1, TAB2, KIFC1, SMAD3, PHB2, DDX27, ADSL, TMEM214, SKP1, CALML5, TMED10, CPSF2, TANC1, HDAC1, PPIF, TM9SF4, ARMC6, TOP3A, SHMT2, DTNBP1, GGH, PNPT1, PRPF8, PPFIA1, TRIM25, CNKSR3, ATP5ME, LSM14A, AARS2, GK2, TFB1M, CISD1, ARIH1, SLC7A1, PDP1, RTRAF, KNOP1, ATP2C1, NHLRC2, YWHAG, SKIC8, PICALM, VPS35, XPO1, AGO1, EIF3H, DTNA, EIF1AY, NIPSNAP2, NDUFS1, AIFM1, RFC3, AP1M1, SRSF5, PSMD3, MSN, SOWAHA, EIF4G1, RRAS, TUBB6, HSPA14, MT-ND2, SUN1, TPX2, MYL3, REEP2, GIT1, MPC2, CDT1, SCRIB, SUPV3L1, HADHB, NMT1, TMUB1, M6PR, DDX17, ABCB7, NDUFA7, MYO1D, PCNA, CD2BP2, SEC22B, BTAF1, NDUFAF1, NNT, B4GAT1, LMO7, EIF3J, TRIM26, TFRC, ECHS1, ARRB1, MRC2, POGLUT3, EPB41L3, TFG, GET1, KPNA5, BRI3BP, RAB3B, IPO5, CHORDC1, VPS51, NAMPT, CLTB, IARS1, PCK2, COX11, DBR1, MRRF, PITRM1, POLE2, MICU2, GAN, KLHL26, SCD, KIFBP, WASHC5, SSR4, MTMR14, SAR1A, PTDSS1, STX16, SOWAHC, SPART, SDF4, PRKACG, TSLIG3A, PRDX1, ERGIC2, RAB31, HIGD1A, MTHFD1L, GADD45GIP1, ENTR1, HARS2, OCIAD1, RMDN3, EDC3, MALSU1, PARL, XRCC4, BCAT2, LUC7L2, RBBP7, ATP5PB, RELA, NUP62, UBQLN2, ZC3H7B, ENDOD1, SEPTIN7, FLCN, RPS27A, VAMP3, PKM, LCLAT1, NOVA2, IRGQ, FAM234B, HEATR1, ACTR5, NFS1, COPG1, CDK2, OPA3, LSR, PGRMC2, SCAMP3, TOMM22, CMSS1, TMT1A, SLC33A1, STOML2, TIMM8B, SPNS1, EEF2, SH3GLB2, NSDHL, COQ7, ASB3, APOO, ALB, FARSA, HEATR3, NCCRP1, TMEM109, ARAF, CLEC3B, UQCR11, TUBB4A, NACA, CCT4, DTYMK, COG6, AP2A2, ACADSB, GLG1, MINPP1, SLC18A2, HMOX2, SRP68, NDUFV1, SDHA, EEF1B2, TIMM9, FIS1, OGDH, TTI2, PGM2, CPD, WASHC4, MAN1A1, FDX1, CLCC1, ALDOA, ATM, ABI2, MANF, NASP, SENP3, CELF1, ARF4, GNL3, VAPB, CNP, EIF2B4, TFB2M, SLC2A1, SLC5A6, RBMX, SURF4, IGF1R, GEMIN7, EIF3CL, PGAM1, RIMOC1, BAG3, PYM1, DSG1, ACTL6A, TUBB2B, MYH9, DDRGK1, TMEM115, YME1L1, SEPTIN9, NT5DC3, TMEM165, METTL3, PPP2R3B, TOMM70, TRIM28, FLNA, TUBB, CSE1L, BAZ1A, H3C15, TAF6L, SELENOO, ALMS1, CAPRIN1, ARGLU1, WARS2, NHERF1, ALDH9A1, LAMC1, HSD17B10, CHCHD6, SEC22A, MCU, NCDN, NDUFC1, MDN1, COX7A2L, SNX9, UPF3B, RAB4A, CHTF8, WASF1, ATP1B3, C1orf35, H3-7, ACSF3, STAU2, SF3B3, CNIH4, SLC38A1, DNAJC3, SDHD, EIF2D, PXN, TMEM102, IPO8, TESK2, TGM1, EIF3K, RECQL, FASTKD5, TMED9, ACTR3, SFXN1, PDK2, POLDIP3, ADD1, NDUFAF4, RBM22, MYLK, WDFY1, FBXO7, UBQLN4, AATF, ZMPSTE24, DNAJB11, NDUFV3, HAX1, NDUFA2, SACK1D, GFM2, COQ9, GLMN, GLB1L2, TMEM205, LAGE3, EIF3E, PLAA, COX7C, DARS2, ACOT9, PIGS, PPIA, DNAJB12, SFXN2, ABHD12, G3BP1, RPTOR, CKMT1A, TRIM27, TMEM65, SNRPD1, SLC25A36, NSUN6, GTSE1, AKAP12, MAT2A, ISYNA1, IER3IP1, TXN, LRRC59, COXFA4, NUCKS1, DNAJA3, DSP, PABPC4, MARCKSL1, MYEF2, IRS4, RTCB, NDUFA10, SLC39A10, VAT1, SSR1, C17orf75, HYOU1, LAMP2, TIMM29, PSME3, WASF2, PPP1CC, SNTB2, SERINC1, MGAT5, CPSF3, GBF1, ARMH3, PWP2, TWNK, PRDX2, EIF3M, PPP3CA, ELAC2, GTPBP2, SCARB2, MON1A, HSPD1, MTHFS, SUCLG1, HSPA2, P4HA1, COCH, PTDSS2, TRIM21, TRAP1, CSTF2T, RTN4IP1, GPBP1L1, DLAT, COL18A1, MAVS, FMNL2, FAF1, PRMT5, HS2ST1, SMARCC1, ASAP2, CFAP97, CALR, SCAMP1, HMX3, CDC42EP4, NKRF, UTRN, GCN1, RALA, ARHGEF6, C3, NDUFAF2, ATG7, ESRRB, CDC37, NDUFA12, CDKAL1, ESRRG, MTIF2, KPNA1, GTPBP8, NET1, H2BC21, ELOVL2, VCP, ELOVL1, OXA1L, METAP2, DERL2, NUB1, PFN1, PPIB, GTF3C3, IGLL5, SGPL1, VPS26A, NME4, LRRC41, PIP4K2B, CD99, CLPTM1L, TBL2, NCAPD2, LONP1, COG2, LGALS3BP, YES1, ENAH, MAST4, PPAT, PNKD, GHITM, AFG3L2, DLST, ATP6V1B2, NDUFS4, ASNS, CSK, DNAJC19, CNDP2, CYP51A1, MIIP, MAPKAPK5, SSR2, SUPT16H, FASTKD2, ARF3, PRPF19, MAP2K2, DDX18, COX4I1, IKZF4, SRSF11, ARHGDIA, CKB, MCAT, CAPZA1, GSR, SLC25A13, GMEB2, MCCC2, BASP1, STAMBP, SWAP70, SRSF1, FECH, HNRNPUL1, MAPKAP1, ATP5PF, NUP205, ZNF512, PDSS1, KDELR1, MYADM, AFG2A, RPAP3, CCT8, ACTR1B, ARMCX3, AHCYL2, ELMO2, ILF2, LRP2, GLCCI1, DMWD, APMAP, PRDX3, THRAP3, DKC1, UTP20, PIP, SNX27, RUVBL2, PRKD2, SSBP1, IPO11, BLM, GTF2I, MCM7, ACAD9, POLA2, SPRR2E, ECSIT, DNM2, TUBG1, AHSA1, PRSS1, PPP2R5E, FLOT1, ADCY6, PCCB, ACTC1, SDE2, ZNF326, S100A9, ACD, RANBP1, DRG1, KIF2C, DDX50, MAN1A2, IARS2, IGFBP5, NELFB, TBCEL, ATP5F1C, PDK1, DDX1, SPATS2, PSPC1, YIF1B, RCN1, DCXR, DNAJC7, DEK, CCDC6, RAC1, PSMD4, ATP1A1, SFXN3, RARS1, MATR3, INTS12, CPNE3, HLA-C, HP1BP3, PLOD1, CRTAP, IFT70A, ALDH1A2, EMC2, SEC24C, COA3, ARFGAP2, MT-CO3, SUGP2, IVD, CRTC2, PARD6B, TST, ATG16L1, TBC1D23, FOXJ3, LDHA, KHDRBS1, PSMD13, MAP2K7, PTCD3, PTPRF, DCD, STEAP3, SRPRB, RNF121, XRCC6, DHRS7B, SEC23A, ORC3, RAB3GAP2, TECR, MYCBP2, MGST3, CHAF1B, UQCC6, AFG2B, HNRNPC, PLPP3, KHDC4, SARM1, LSG1, ERF, CNTN1, GATB, ADRM1, DDX39B, LBR, HNRNPDL, YTHDF2, HSPA4, RAP2C, MAP1B, ACADM, B4GALT5, CYCS, RAB13, ATP6V1H, GOLM1, SLC30A5, TIMM22, MAP3K3, COX7A2, CHID1, HMGB2, TXNRD2, LARP1, EXOC5, GPT2, VWA8, RPUSD3, GATAD2A, YWHAB, ARMC9, HAUS8, UQCRC2, TPM1, COX5B, RCC2, FAM20B, THNSL1, SCCPDH, DDX59, MAP4, H2AC4, RBM15, KARS1, ARFGAP3, CAD, GLUD1, DNAJA1, PANK4, ARFRP1, VPS45, GXYLT1, GMPS, NSMCE4A, GRPEL1, WARS1, BAG5, TMX1, CUL2, AP4B1, TKT, UFSP2, CISD2, PLS3, RDH14, MT-ND4, PCYOX1, MGME1, IPO4, TTLL12, BTF3, VPS33B, GOLGA2, TAPBP, UBA5, NUDT19, NLE1, NDUFA5, NUP98, FKBP5, EIF2S3, AGPAT4, NME1-NME2, HDHD5, HIGD2A, MFAP1, LETM1, EBP, UBA1, SLC30A9, NOC4L, XRCC5, SNRNP70, COL1A2, LARP6, PCNT, ARCN1, MTX2, SLC37A4, ATP5F1A, ABCE1, RTKN2, TOMM40, ST13, ARPC2, XPOT, CTPS2, PYGL, ERH, ELOVL5, LOC102724023, TOMM20, CEP57L1, SPCS3, MT-ND6, HLTF, RMND1, CAMKK2, OXCT1, AUP1, ARL8B, GNAS, RNF5, HSDL2, RIPOR2, IPO7, DECR1, MYL6, SESTD1, PRKACA, HSPE1, ATAD1, DOCK7, AGRN, SOD2, NDUFS6, EXOSC10, MRM3, BIRC6, TTC39C, SYN2, PDLIM1, SRSF6, MAGT1, HARS1, TMEM259, CAMK2D, SF3B2, MAP4K4, AARS1, VDAC1, RAVER1, GRWD1, FARSB

Column: elife-38111-supp2.xlsx-Common_contaminants-Gene_name
Genes (169): MRPS24, MRPS15, RPL27A, KRT33B, KRT17, MRPL48, RPL26, RPS21, RPL10, MRPL21, MRPS7, MRPS27, MRPL3, RPL36, RPL23A, MRPS2, MRPL41, MRPL38, RPL18A, RPS19, RPL10A, KRT10, MRPS35, RPL18, RPL9, MRPL51, MRPL34, RPL34, MRPL42, RPL13, RPL29, MRPS30, RPL26L1, RPS23, RPS4X, RPL7A, MRPS22, MRPL52, RPL12, RPL39, KGD4, MRPL14, KRT9, RPL4, NMD3, KRT84, RPL27, MRPS26, RPL38, RPL8, KRT6A, MRPS5, MRPL11, RPS27L, MRPL28, RPL32, RPL11, KRT79, KRT12, RPS17, RPSA, MRPL17, RPS26, MRPL40, RPL7, RPLP0, MRPL13, KRT36, MRPL10, RPS15, RPLP2, MRPL20, MRPS25, RPS5, RPL13A, KRT78, RPS9, RPS29, MRPS18B, RPL3, MRPS21, FAU, RPS25, MRPL44, KRT2, MRPL16, RPL30, RPL21, KRT85, MRPL15, RPS6, RPS7, MRPL53, KRT14, MRPS31, KRT18, MRPL43, RPS3, MRPL22, MRPL54, MRPS28, RPLP1, RPS12, MRPL45, RPL7L1, MRPL50, MRPS14, RPL5, KRT13, RPS28, MRPS23, MRPL55, RPS8, RPS27, MRPS6, RPL19, KRT5, RPL15, KRT4, DAP3, RPL6, MRPS12, MRPS9, KRT3, MRPL49, MRPL47, MRPL39, RPS20, RPS14, MRPS18A, MRPL1, MRPL23, RPS3A, MRPL37, RPL35A, KRT8, MRPL9, MRPL27, RPL23, MRPS34, MRPL18, RPL31, MRPL4, RPS18, RPL37A, RPL28, RPS11, RPL35, RPS16, KRT6B, MRPS10, RPS15A, RPL14, KRT77, RPL36AL, KRT1, RPL22, RPS13, KRT6C, KRT16, MRPL46, RPL24, MRPS33, MRPL19, KRT73, RPS10, MRPL2, RPS2, MRPL24

Column: elife-38111-supp2.xlsx-Mitochondrial_proteins-Gene_name
Genes (445): SLC25A11, TACO1, STXBP1, PSAP, ACOT2, NDUFS5, COG8, HINT2, ZKSCAN1, DNAJC5, FOXRED1, SUPV3L1, SAMM50, LETM1, TIMM50, ACSF3, GLRX5, NDUFV3, PPP2R1A, UQCRC2, PDHA1, TRAP1, NUDT19, IDH2, ALDH18A1, C1QBP, HSPD1, MCCC1, NDUFAF3, IVD, SUCLG2, HIBCH, GCDH, NDUFV1, SDHC, TP53, COXFA4, TBC1D15, MIPEP, PARK7, CHCHD3, NDUFA13, ACOT9, PTPN11, PTGES2, PTPMT1, PPA2, MMUT, MRS2, TIMM8B, RIPK1, HSPA1B, PHB2, FECH, MTCH2, TOMM22, NDUFA8, ABCB10, SUCLG1, TOMM7, COQ5, SLC25A10, FARS2, DNAJA3, POLRMT, UQCRC1, FAHD1, PPIF, DLD, TOMM6, CLPX, LAP3, ETFB, ACADM, AGPS, ARG2, PRORP, SLC25A21, NFS1, FH, NDUFA2, UQCRB, SPNS1, TOMM40, MCCC2, SFXN2, COQ7, MTX3, VARS1, DHX30, SLC25A6, DDX28, ACAA2, DIABLO, MTHFD1, TFB2M, MTX1, STOML2, SLC25A26, ATP5PB, BCKDHB, PMPCB, COX6C, SLC25A22, ACADSB, EARS2, CRAT, PPOX, SDHB, PGS1, HAX1, ATP5F1A, HCCS, TOMM70, NDUFA7, MPV17, ACOT13, PTRH2, ATP5PF, NDUFS1, ETHE1, DHODH, GRPEL2, ALDH4A1, MAVS, VDAC2, AK2, ALDH3A2, PHB1, CAT, TSFM, COQ9, VDAC1, NDUFS2, UQCRFS1, RAF1, OPA1, HSD17B8, NDUFB2, AASS, PTCD3, DLST, CARS2, HSPE1, ATP5PO, AP2M1, DBT, ACOT8, ECHDC3, NME4, MTX2, NDUFB9, ETFA, GPD2, CERT1, ATP5F1D, CS, NDUFA5, MFF, CLTC, GRN, COX6A1, ATP5IF1, ILF3, PNKD, PRDX4, DHTKD1, ALDH5A1, NDUFB10, ARAF, PICK1, BCKDK, MLYCD, NDUFS4, AIFM1, AGK, AFG2A, SDHA, HK1, MCAT, YME1L1, COX7C, TOMM20, OAT, SDHD, ALDH7A1, SFXN3, PRKACA, CPT2, SLC25A4, AK3, CYB5B, FDXR, DNM1L, TRNT1, SSBP1, ECHS1, NDUFAF4, VARS2, SCO1, SLC1A3, TIMM13, HSPA9, CYB5R3, MRPS11, RHOT1, GPX1, TFB1M, DHRS4, HADH, SLC25A3, SLC25A12, HSDL2, MRPL30, GFM1, NDUFA10, ECSIT, PYCR1, CYCS, PSMC4, MDH2, HSPA2, LACTB, TUFM, CSDE1, NLN, FDX1, POLG2, ACSL3, MFN2, RTN4IP1, DECR1, ATPAF1, BCAT2, ATP5F1C, SOD2, NDUFB6, ATP6V1A, AKAP10, AARS2, MRRF, COX4I1, COX11, PPP1CC, HSD17B10, HARS2, YARS2, MTRF1L, TRMU, GLS, SLC25A13, NDUFA6, PNPT1, FEN1, NIPSNAP1, COX15, DLAT, ACSL1, ALDH6A1, COX5A, ABCF2, NDUFB8, DPYSL2, GSTK1, NDUFA12, NDUFV2, ACADVL, GRPEL1, SPG7, IMMT, NDUFA9, TIMM17B, NDUFB7, ACBD3, RARS2, L2HGDH, SHC1, COX7A2, PRDX3, TST, GLUD1, GLT8D1, ACOX1, TIMM44, IDH3G, COQ6, NNT, DNAJC19, LYN, OPA3, COX7A2L, MARS2, ATP5MK, OXA1L, HSD17B4, NDUFC1, HTRA2, DSP, YWHAZ, PCCB, NEK9, UQCRH, NDUFAB1, CHAF1B, SUCLA2, SCO2, PARL, MTHFD1L, WASF1, ATP5PD, TFRC, HADHB, NDUFAF2, LARS2, ETFDH, BCS1L, GLDC, PDHB, UQCR10, NDUFB5, ATP5F1B, NARS2, MECR, ACAD9, CYC1, LONP1, GK, PDP1, PRDX1, ECH1, NDUFS7, HAGH, BSG, NIPSNAP2, GFM2, TIMM10, NDUFS6, ALDH2, MTCH1, ACSL4, AKAP1, TXNRD2, ABCE1, RIPOR2, GOT2, ABAT, COX5B, SFXN1, UQCRQ, UQCR11, BCL2L13, MTO1, TMEM70, CHCHD4, PDHX, MMAB, TFAM, PITRM1, IDH3B, SLC25A24, SHMT2, ME2, TARS2, VDAC3, HK2, GK2, LRPPRC, WARS2, ACAT1, PRDX5, FIS1, ABCB7, POLDIP2, OGDH, NDUFB3, CLPP, PDPR, PC, SLC25A25, SLC25A1, RSAD1, FKBP8, MTPAP, TIMM22, CDS2, ATP5MG, GTPBP3, RHOT2, ALDH1B1, P4HA1, NDUFA3, POLG, ACO2, HADHA, YWHAE, IARS2, PMPCA, KARS1, MTHFD2, NDUFB4, MTRR, TXN, CKMT1A, XPNPEP3, NDUFC2, RAI14, TIMM8A, BCKDHA, CISD1, DNAJC11, ABHD10, TOMM5, PDK1, CPOX, SARM1, PDK3, PCK2, GSR, BAX, ISOC2, LRRC59, PDK2, SARS2, PPP3CA, MMAA, MTIF2, DARS2, IDH3A, CTSD, AUH, CYB5A, SFXN4, CKB, TIMM9, HIBADH, AFG3L2, OXCT1, ATP5ME, SLC25A36, NDUFS3, NDUFB11, NDUFAF1, NDUFS8, SLC25A5, TIMM23

Column: elife-38111-supp2.xlsx-Reported_AURKA_interactors-Gene
Genes (98): TARS1, CALU, TP53, SNX9, CTNND1, CHUK, ENTR1, PRRC2C, NDC80, EEF1A2, CEP55, CDC37, GAPVD1, SNW1, HSPA5, SOD2, TUBB4B, UBE2N, NUCLEOLIN, EEF1A1, FUS, ZSWIM8, KIF11, CEP192, PDCD6, USP9X, SRP9, SRPK1, RAB10, CKAP5, HSPA1B, TRIM28, HARS2, NUF2, ASCC1, ARFGAP1, MATR3, IGF2BP1, HNRNPD, RANBP3, FABP5, UBA1, XPO1, LIMD1, CTNNB1, SNX18, SMC2, PLK1, HNRNPA1, LARP1, IRS4, MAPRE2, PPP1CC, HSP90AA1, CDC20, KIF2C, HSPD1, PFKM, HSPA2, MECR, SKP1, LARP7, PPP1CA, PCMT1, DHX9, AURKA, CTPS1, DDX5, AURKB, HSP90AB1, TPX2, HNRNPU, HSPA8, TUBB, CNOT2, SH3GL1, ATAD3B, HNRNPK, ARPC2, LRPPRC, ILF2, EZR, EEF2, EPRS1, YBX1, NPM1, IARS1, CSNK2A1, PRKACA, PRKCSH, SRPK2, IGF2BP3, DDB1, ILF3, HNRNPA2B1, HSPA9, TUBG1, SEC61B
